Paper: PMC8927907 (part 2 of 7)
Gene lists read by software from the paper's tables and supplementary files (Rummagene). Names were converted to human gene symbols, whatever the organism studied; row order is not kept.

Column: mmc10.xlsx-6_red_Cluster_Genes-ensembl_gene_id
Caption: Table S9. Down_Neg WGCNA Clusters Functional Annotation, related to Figure 4A
Genes (594): ABCC4, ABHD17C, ACER3, ACSL4, ACSL5, ACTN4, ADAM17, ADAMTS1, ADGRA3, ADGRG6, ADPGK, AFAP1, AHNAK, AHR, AKAP13, ALG10, ALKBH2, AMER1, AMIGO2, AMMECR1, AMMECR1L, AMOTL2, ANKRD10, ANKRD13A, ANO6, ANPEP, ANXA1, ANXA2, ANXA3, ANXA5, AP3S1, AP4B1, APH1A, AQP3, ARAP2, ARF6, ARHGAP19, ARHGAP21, ARHGAP29, ARHGEF5, ARRDC3, ARSJ, ASAP2, ASXL1, ATF3, ATL3, ATP11C, ATP13A3, AUP1, AUTS2, B3GALNT2, B3GNT2, B3GNT5, B4GALT1, B4GALT5, BACH1, BCAT1, BCL10, BCL2, BCL6, BHLHE40, BIRC3, BMAL2, BMF, BMP2, BTG1, C1RL, C1orf198, C2CD2, C3, C6orf132, CA12, CAAP1, CAB39, CAP1, CAPN2, CASK, CASP4, CASP7, CAST, CAV2, CCDC6, CCDC69, CCDC71L, CCL2, CCL20, CCND1, CCNG1, CCNYL1, CD44, CD59, CD9, CDC42SE1, CDCP1, CDH1, CDK2, CEP135, CEP152, CFH, CFI, CFLAR, CHAF1B, CHML, CLCF1, CLDN1, CNOT6, CORO1C, COXFA4L3, CPM, CREB5, CRIM1, CRK, CS, CSNK1G3, CTDSP2, CTNNA1, CTNNAL1, CTNNB1, CTSS, CXADR, CXCL1, CXCL16, CXCL17, CXCL2, CXCL3, CYP4F11, CYTH1, DDAH1, DDX3X, DEFB1, DERA, DERL1, DIAPH1, DMD, DNMBP, DOCK5, DPY19L1, DRAM1, DSC2, DSG2, DTX4, DUSP10, DUSP4, DUSP5, DYM, EDN1, EFEMP1, EFNA1, EFTUD2, EGFR, EGLN1, EIF3C, EIF4EBP2, ELOVL1, ENAH, ENO1, ENTPD7, EPB41L2, EPB41L4A, EPB41L4B, ERN1, ERRFI1, ETS2, EXOSC10, EXT1, EXT2, EZH2, EZR, F11R, F2RL1, F3, FAM110C, FAM162A, FAM3B, FAS, FEZ2, FGA, FGD6, FGFBP1, FGFRL1, FGG, FHIP1A, FHL2, FLNB, FNDC4, FOSL2, FOXC1, FOXO3, FRMD3, FRMD4B, FUT4, FZD6, GAB1, GALNT6, GATA6, GBE1, GBP1, GBP2, GCLC, GLIPR1, GLTP, GPC4, GPR157, GPR176, GPRC5A, GUCD1, HBEGF, HDGF, HEG1, HIF1A, HK2, HNF4G, HNRNPH1, HOMER2, IARS2, ICAM1, IDE, IFI44, IFIT2, IFIT3, IFNAR2, IFNGR2, IGFBP3, IL1RAP, IL1RN, ING1, ITGA2, ITGA6, ITGAV, ITGB1, JADE3, JOSD1, KALRN, KCNK6, KDM5B, KHNYN, KIAA0040, KIAA1671, KLF3, KLF4, KLF5, KLF6, KLHL5, KRAS, KRT18, KRT8, KRT80, KYNU, LAMA3, LAMC1, LAMC2, LATS2, LCN2, LCP1, LDAF1, LDHA, LGR4, LIFR, LIMK2, LIN9, LIPH, LMO4, LMO7, LPAR6, LPCAT2, LRCH1, LRRFIP1, LURAP1L, LUZP1, MACC1, MAFF, MAL2, MALL, MAP3K8, MAP4, MAPK1, MARCKS, MBNL2, MECOM, MET, MFAP3, MGAT5, MICA, MICAL3, MID1, MMP7, MOB3B, MOCOS, MPZL2, MPZL3, MREG, MRRF, MTF2, MTMR1, MTMR12, MTUS1, MX1, MXRA5, MYC, MYD88, MYL12A, MYO19, MYO1B, MYO1E, MYO5B, MYOF, MYZAP, NABP1, NADK2, NAMPT, NCEH1, NCOA7, NDC1, NEDD4, NEDD4L, NEDD9, NET1, NFE2L2, NFIL3, NFKB1, NFKBIA, NFKBIZ, NIPAL1, NKX3-1, NMT2, NOTCH2, NPC1, NSMCE4A, NUMB, OAS3, OCLN, OLFM4, OSBPL3, OSBPL9, OSMR, OXSR1, P3H2, PABPC1, PAIP2B, PANK3, PAQR5, PARD3, PARD6B, PARP16, PBX1, PCSK5, PCTP, PDE10A, PDGFC, PFKFB3, PGCKA1, PGM1, PGM2L1, PHACTR4, PHF11, PHLPP1, PIK3CA, PIK3IP1, PIK3R1, PIM1, PIP4K2A, PITPNM3, PLEK2, PLEKHA2, PLEKHA5, PLS3, PMAIP1, PMEPA1, PMM2, PNP, PNRC1, POLD3, PPP2R2A, PPP2R3A, PPP2R5A, PPP2R5E, PRELID2, PRKAA1, PROSER1, PROSER2, PRPS2, PRR13, PRRG1, PRRG4, PSEN1, PSMB8, PTGES, PTP4A1, PTPN14, PTPN21, PTPRK, PTPRM, PXDC1, PYROXD1, RAB11FIP1, RAB27B, RAB8B, RAF1, RALB, RALGPS2, RAP2B, RAPGEF2, RAPGEF5, RASA2, RASEF, RASGRP3, RASSF3, RBBP9, RBM7, RBMS2, RCAN1, RDH10, REST, RFC5, RHOU, RHPN2, RIC1, RIPK4, RNASE1, RNF10, RNF122, RNF144A, RNF144B, RNF149, RNF19A, RNF217, RPN2, RPS6KA5, RRAS2, S100A10, S100A11, S100A13, S100A14, S100A16, SACK1B, SAMD4A, SAT1, SAV1, SCAF11, SDC4, SDCBP, SEC24A, SEMA3C, SEPHS2, SERPINA1, SERPINA3, SERPINA4, SERPINB2, SERTAD2, SGK1, SGMS1, SH3BP4, SH3D19, SH3RF1, SHANK2, SIPA1L1, SKIL, SLC16A10, SLC16A7, SLC19A2, SLC1A1, SLC20A1, SLC22A3, SLC25A13, SLC25A37, SLC34A2, SLC35E1, SLC35E3, SLC37A3, SLC38A1, SLC38A2, SLC39A8, SLC41A1, SLC43A3, SLC67A2, SLC6A20, SLFN5, SLPI, SMAD3, SMC5, SMS, SMURF1, SMURF2, SNN, SNTB1, SNTB2, SNX10, SOWAHC, SP1, SP100, SP140L, SPAG1, SPATA13, SPATS2L, SPECC1, SPTBN1, SPTSSA, SPTY2D1, SRGAP1, ST3GAL1, STAMBP, STAU1, STK24, STK39, STOM, STRN, STX6, SVIL, SYS1, SYTL2, TACSTD2, TAF1D, TANC1, TBC1D22B, TC2N, TCF12, TCF7L2, TES, TESK2, TET3, TFG, TFPI2, TGFA, TGFB2, TGIF1, TGIF2, THSD4, THUMPD1, TIMCC, TJP1, TJP2, TLR1, TLR2, TMBIM1, TMEM123, TMEM161B, TMEM185B, TMEM243, TMEM41A, TMEM87B, TMEM97, TMPRSS2, TMSB4X, TNFAIP3, TNFRSF10A, TNFRSF10B, TNFRSF10D, TNFSF10, TP53BP2, TP53INP1, TPBG, TPM4, TRAF5, TRIB1, TRIB2, TSC22D2, TSPAN6, TTC9, TTLL4, TUFT1, TXNIP, UBE2Z, UBXN2A, UGCG, USP3, USP47, USP53, UST, VAMP8, VCAM1, VDAC1, VGLL3, VGLL4, VNN2, WDR75, WEE1, WWC2, WWP1, XK, XPNPEP1, YAP1, ZBTB8A, ZDHHC7, ZDHHC9, ZFP36L1, ZFP36L2, ZNF165, ZNF185, ZNF281, ZNF704, ZNF880, ZSCAN16, ZSWIM6, ZWILCH

Column: mmc10.xlsx-6_red_Cluster_Genes-hgnc_symbol
Caption: Table S9. Down_Neg WGCNA Clusters Functional Annotation, related to Figure 4A
Genes (595): ABCC4, ABHD17C, ACER3, ACSL4, ACSL5, ACTN4, ADAM17, ADAMTS1, ADGRA3, ADGRG6, ADPGK, AFAP1, AHNAK, AHR, AKAP13, ALG10, ALKBH2, AMER1, AMIGO2, AMMECR1, AMMECR1L, AMOTL2, ANKRD10, ANKRD13A, ANO6, ANPEP, ANXA1, ANXA2, ANXA3, ANXA5, AP3S1, AP4B1, APH1A, AQP3, ARAP2, ARF6, ARHGAP19, ARHGAP21, ARHGAP29, ARHGEF5, ARRDC3, ARSJ, ASAP2, ASXL1, ATF3, ATL3, ATP11C, ATP13A3, AUP1, AUTS2, B3GALNT2, B3GNT2, B3GNT5, B4GALT1, B4GALT5, BACH1, BCAT1, BCL10, BCL2, BCL6, BHLHE40, BIRC3, BMAL2, BMF, BMP2, BTG1, C1RL, C1orf198, C2CD2, C3, C6orf132, CA12, CAAP1, CAB39, CAP1, CAPN2, CASK, CASP4, CASP7, CAST, CAV2, CCDC6, CCDC69, CCDC71L, CCL2, CCL20, CCND1, CCNG1, CCNYL1, CD44, CD59, CD9, CDC42SE1, CDCP1, CDH1, CDK2, CEP135, CEP152, CFH, CFI, CFLAR, CHAF1B, CHML, CLCF1, CLDN1, CNOT6, CORO1C, COXFA4L3, CPM, CREB5, CRIM1, CRK, CS, CSNK1G3, CTDSP2, CTNNA1, CTNNAL1, CTNNB1, CTSS, CXADR, CXCL1, CXCL16, CXCL17, CXCL2, CXCL3, CYP4F11, CYTH1, DDAH1, DDX3X, DEFB1, DERA, DERL1, DIAPH1, DMD, DNMBP, DOCK5, DPY19L1, DRAM1, DSC2, DSG2, DTX4, DUSP10, DUSP4, DUSP5, DYM, EDN1, EFEMP1, EFNA1, EFTUD2, EGFR, EGLN1, EIF3C, EIF4EBP2, ELOVL1, ENAH, ENO1, ENTPD7, EPB41L2, EPB41L4A, EPB41L4B, ERN1, ERRFI1, ETS2, EXOSC10, EXT1, EXT2, EZH2, EZR, F11R, F2RL1, F3, FAM110C, FAM162A, FAM3B, FAS, FEZ2, FGA, FGD6, FGFBP1, FGFRL1, FGG, FHIP1A, FHL2, FLNB, FNDC4, FOSL2, FOXC1, FOXO3, FRMD3, FRMD4B, FUT4, FZD6, GAB1, GALNT6, GATA6, GBE1, GBP1, GBP2, GCLC, GLIPR1, GLTP, GPC4, GPR157, GPR176, GPRC5A, GUCD1, HBEGF, HDGF, HEG1, HIF1A, HK2, HNF4G, HNRNPH1, HOMER2, IARS2, ICAM1, IDE, IFI44, IFIT2, IFIT3, IFNAR2, IFNGR2, IGFBP3, IL1RAP, IL1RN, ING1, ITGA2, ITGA6, ITGAV, ITGB1, JADE3, JOSD1, KALRN, KCNK6, KDM5B, KHNYN, KIAA0040, KIAA1671, KLF3, KLF4, KLF5, KLF6, KLHL5, KRAS, KRT18, KRT8, KRT80, KYNU, LAMA3, LAMC1, LAMC2, LATS2, LCN2, LCP1, LDAF1, LDHA, LGR4, LIFR, LIMK2, LIN9, LIPH, LMO4, LMO7, LPAR6, LPCAT2, LRCH1, LRRFIP1, LURAP1L, LUZP1, MACC1, MAFF, MAL2, MALL, MAP3K8, MAP4, MAPK1, MARCKS, MBNL2, MECOM, MET, MFAP3, MGAT5, MICA, MICAL3, MID1, MMP7, MOB3B, MOCOS, MPZL2, MPZL3, MREG, MRRF, MTF2, MTMR1, MTMR12, MTUS1, MX1, MXRA5, MYC, MYD88, MYL12A, MYO19, MYO1B, MYO1E, MYO5B, MYOF, MYZAP, NABP1, NADK2, NAMPT, NCEH1, NCOA7, NDC1, NEDD4, NEDD4L, NEDD9, NET1, NFE2L2, NFIL3, NFKB1, NFKBIA, NFKBIZ, NIPAL1, NKX3-1, NMT2, NOTCH2, NPC1, NSMCE4A, NUMB, OAS3, OCLN, OLFM4, OSBPL3, OSBPL9, OSMR, OXSR1, P3H2, PABPC1, PAIP2B, PANK3, PAQR5, PARD3, PARD6B, PARP16, PBX1, PCSK5, PCTP, PDE10A, PDGFC, PFKFB3, PGCKA1, PGM1, PGM2L1, PHACTR4, PHF11, PHLPP1, PIK3CA, PIK3IP1, PIK3R1, PIM1, PIP4K2A, PITPNM3, PLEK2, PLEKHA2, PLEKHA5, PLS3, PMAIP1, PMEPA1, PMM2, PNP, PNRC1, POLD3, PPP2R2A, PPP2R3A, PPP2R5A, PPP2R5E, PRELID2, PRKAA1, PROSER1, PROSER2, PRPS2, PRR13, PRRG1, PRRG4, PSEN1, PSMB8, PTGES, PTP4A1, PTPN14, PTPN21, PTPRK, PTPRM, PXDC1, PYROXD1, RAB11FIP1, RAB27B, RAB8B, RAF1, RALB, RALGPS2, RAP2B, RAPGEF2, RAPGEF5, RASA2, RASEF, RASGRP3, RASSF3, RBBP9, RBM7, RBMS2, RCAN1, RDH10, REST, RFC5, RHOU, RHPN2, RIC1, RIPK4, RNASE1, RNF10, RNF122, RNF144A, RNF144B, RNF149, RNF19A, RNF217, RPN2, RPS6KA5, RRAS2, S100A10, S100A11, S100A13, S100A14, S100A16, SACK1B, SAMD4A, SAT1, SAV1, SCAF11, SDC4, SDCBP, SEC24A, SEMA3C, SEPHS2, SERPINA1, SERPINA3, SERPINA4, SERPINB2, SERTAD2, SGK1, SGMS1, SH3BP4, SH3D19, SH3RF1, SHANK2, SIPA1L1, SKIL, SLC16A10, SLC16A7, SLC19A2, SLC1A1, SLC20A1, SLC22A3, SLC25A13, SLC25A37, SLC34A2, SLC35E1, SLC35E3, SLC37A3, SLC38A1, SLC38A2, SLC39A8, SLC41A1, SLC43A3, SLC67A2, SLC6A20, SLFN5, SLPI, SMAD3, SMC5, SMS, SMURF1, SMURF2, SNN, SNTB1, SNTB2, SNX10, SOD2, SOWAHC, SP1, SP100, SP140L, SPAG1, SPATA13, SPATS2L, SPECC1, SPTBN1, SPTSSA, SPTY2D1, SRGAP1, ST3GAL1, STAMBP, STAU1, STK24, STK39, STOM, STRN, STX6, SVIL, SYS1, SYTL2, TACSTD2, TAF1D, TANC1, TBC1D22B, TC2N, TCF12, TCF7L2, TES, TESK2, TET3, TFG, TFPI2, TGFA, TGFB2, TGIF1, TGIF2, THSD4, THUMPD1, TIMCC, TJP1, TJP2, TLR1, TLR2, TMBIM1, TMEM123, TMEM161B, TMEM185B, TMEM243, TMEM41A, TMEM87B, TMEM97, TMPRSS2, TMSB4X, TNFAIP3, TNFRSF10A, TNFRSF10B, TNFRSF10D, TNFSF10, TP53BP2, TP53INP1, TPBG, TPM4, TRAF5, TRIB1, TRIB2, TSC22D2, TSPAN6, TTC9, TTLL4, TUFT1, TXNIP, UBE2Z, UBXN2A, UGCG, USP3, USP47, USP53, UST, VAMP8, VCAM1, VDAC1, VGLL3, VGLL4, VNN2, WDR75, WEE1, WWC2, WWP1, XK, XPNPEP1, YAP1, ZBTB8A, ZDHHC7, ZDHHC9, ZFP36L1, ZFP36L2, ZNF165, ZNF185, ZNF281, ZNF704, ZNF880, ZSCAN16, ZSWIM6, ZWILCH

Column: mmc10.xlsx-43_ivory_Cluster_Genes-ensembl_gene_id; mmc10.xlsx-43_ivory_Cluster_Genes-hgnc_symbol
Caption: Table S9. Down_Neg WGCNA Clusters Functional Annotation, related to Figure 4A
Genes (11): COA3, MRPL17, MRPL57, MSRB2, NDUFA8, OST4, PHYH, POP5, SWI5, TMEM256, TRMT112

Column: mmc10.xlsx-3_brown_Cluster_Genes-ensembl_gene_id
Caption: Table S9. Down_Neg WGCNA Clusters Functional Annotation, related to Figure 4A
Genes (924): A4GALT, AAAS, AAMP, AARS2, ABCC3, ABCD1, ABCF1, ABHD4, ABTB1, ACAA1, ACADVL, ACOT7, ACOX3, ACP2, ACSF3, ACSS1, ACTB, ACTG1, ADCY9, ADGRE5, ADI1, ADM2, ADPRS, AEN, AGPAT2, AGPAT3, AGRN, AGTRAP, AIFM2, AIP, AKAP1, AKIP1, AKNA, AKR1A1, AKT2, ALDH16A1, ALDH2, ALDOA, ALG1, ALG3, ANAPC5, ANGPTL4, ANKRD9, ANKS6, ANXA11, AP1M1, AP1M2, AP2S1, AP5S1, APEX2, APLP2, APRT, ARAP1, ARFRP1, ARHGEF1, ARL2, ARPC1B, ASCC2, ASL, ATG4B, ATP11A, ATP13A1, ATP13A2, ATXN2L, ATXN7L3, AURKAIP1, AVPI1, B3GALT6, BABAM1, BAG1, BAG6, BAIAP2L1, BAK1, BCAT2, BCKDK, BCL3, BCL7A, BCL9L, BCS1L, BEND3, BID, BLOC1S1, BLOC1S4, BLVRB, BOK, BRAT1, BSPRY, C11orf24, C11orf96, C19orf12, C19orf25, C1orf210, CABLES2, CAD, CALM3, CAMKK2, CANT1, CAPG, CAPN1, CAPN15, CAPNS1, CARD10, CARM1, CARS2, CASZ1, CBR1, CC2D1A, CC2D1B, CCDC12, CCDC124, CCDC137, CCDC167, CCDC34, CCDC97, CCM2, CCS, CD151, CD40, CD74, CDC37, CDC42EP1, CDC42EP2, CDK11B, CDK16, CDK18, CDK2AP2, CDK4, CDK9, CDKN1A, CDR2L, CEBPB, CEP131, CFL1, CGN, CHCHD10, CHDH, CHERP, CHMP6, CHMP7, CHST12, CHST15, CHST3, CIB1, CISD3, CISH, CLCN2, CLDN4, CLDN7, CLEC16A, CLN6, CLPB, CLPP, CLPTM1L, CLTA, CLUH, CMTM7, CNN2, CNOT12, COA4, COASY, COL18A1, COMMD4, COPS6, COPS7A, COTL1, COX17, CPNE2, CPPED1, CPTP, CROCC, CSF1, CSK, CSRP1, CSTB, CTBP2, CTDNEP1, CTDSP1, CTNS, CTSD, CTSH, CTTN, CX3CL1, CXXC1, CXXC5, CYB561D2, CYBA, CYTH2, D2HGDH, DAB2IP, DAZAP1, DBN1, DBNDD1, DBNL, DDAH2, DDOST, DDRGK1, DDX27, DDX49, DDX56, DENND4B, DGAT1, DHCR7, DHODH, DHPS, DHRS3, DHX37, DLGAP4, DNAAF5, DNAJA3, DNAL4, DNM2, DOLK, DOT1L, DPP3, DPP9, DRG2, DTYMK, DUSP1, DUSP22, EBP, EDF1, EEF1D, EEF2, EEF2KMT, EEFSEC, EFHD2, EHD4, EHMT1, EHMT2, EIF3G, EIF4EBP1, EIF4G1, ELAVL1, ELF3, ELP5, EMC1, ENKD1, ENTPD6, ENTREP3, EPDR1, EPHA1, EPHA2, EPHB4, EPHX1, EPS15L1, EPS8L2, ERBB2, ERCC1, ERCC2, ERGIC1, ESRP2, ESRRA, ESYT1, EVA1A, EVC, EXOC3, EXOSC1, EXOSC4, EXOSC7, FA2H, FADS3, FAHD2A, FAM110A, FAM120A, FAM171A1, FAM20C, FARS2, FARSA, FASTK, FASTKD4, FBLIM1, FBP1, FBXL19, FBXO46, FGFR3, FGFR4, FLAD1, FLII, FLNA, FLOT1, FLOT2, FOXA3, FPGS, FRAT2, FTH1, FTL, FTSJ1, FZD1, FZD8, G6PD, GADD45B, GADD45GIP1, GALE, GALNT18, GALNT2, GAS2L1, GAS6, GDF15, GDPD5, GEMIN7, GFUS, GGA1, GGT1, GIPC1, GLRX2, GMPPB, GMPR, GPR108, GPRC5B, GPT2, GPX1, GRAMD1A, GRB7, GRHL2, GRK6, GRWD1, GSDMD, GSTP1, GSTZ1, GTF3C2, H6PD, HCFC1, HCFC1R1, HDAC7, HDDC3, HDHD3, HEBP1, HECTD3, HGH1, HIGD2A, HIP1R, HLA-B, HLA-F, HM13, HMOX2, HNF1B, HPCAL1, HSD17B10, HSD17B8, HSPBP1, HSPG2, HYAL2, IBA57, ID1, ID2, ID3, IDH2, IDUA, IER2, IER3, IER5, IFFO2, IFI35, IFITM2, IFITM3, IFRD2, IGF2BP2, IGFBP2, IGFBP7, IGSF3, IL10RB, IL15RA, IL32, ILDR1, IMPA2, INF2, INPP5A, INPP5K, IRF3, IRF5, IRS1, ISOC2, ISYNA1, ITGA3, ITGB4, ITGB5, JDP2, JMJD4, JUNB, JUP, KAT2A, KAZN, KCNK5, KCTD15, KIAA0930, KIF1C, KRT17, KRT19, KRT7, LAMA5, LAMB2, LAMB3, LARP6, LDLR, LGALS9, LIMK1, LITAF, LLGL1, LMAN2, LMF2, LMNB2, LONP1, LPAR2, LPCAT1, LRCH4, LRP10, LRP5, LRRC8A, LRRK1, LSM7, LSR, LY6E, LYPLA2, LZTR1, LZTS2, MAD1L1, MAEA, MAF1, MAN2B1, MARCKSL1, MARK2, MAST2, MAX, MBD3, MBTPS1, MCM2, MCM4, MCM5, MCM7, MCRS1, MED16, MEN1, MEPCE, MEX3D, MFSD12, MGAT1, MGAT4B, MGLL, MGMT, MIB2, MICALL1, MID1IP1, MIER2, MISP, MKNK1, MLPH, MMP15, MOB3A, MOGS, MON1A, MPDU1, MPG, MPLKIP, MROH1, MRPL18, MRPL2, MRPL28, MRPL37, MRPL54, MRPS11, MRPS18A, MRPS25, MRPS26, MRPS34, MSRB1, MST1R, MT1E, MT1F, MT1G, MT2A, MTCL1, MTMR14, MUC1, MVD, MVP, MYADM, MYBBP1A, MYDGF, MYH9, MYO18A, MYO1C, MYRF, NACC2, NADK, NARF, NBEAL2, NCK2, NDOR1, NDUFA10, NDUFB11, NDUFS8, NDUFV1, NECAB3, NEK6, NFKB2, NFKBIE, NFYC, NHERF1, NHSL3, NINJ1, NLRC5, NME1, NME4, NOB1, NOC2L, NOC4L, NOSIP, NPAS2, NPM3, NQO2, NR1H2, NR2C2AP, NR2F2, NR4A1, NSMCE1, NTMT1, NUBP1, NUDC, NUDT22, NUP62, NUPR1, NXN, OAF, OAZ1, OBSL1, OGDH, OGFR, OGG1, P2RX4, P4HB, PACS1, PACS2, PACSIN3, PARP12, PCBD1, PCBP1, PCK2, PDCD2L, PDE4A, PDGFA, PDIA4, PDIA5, PDLIM1, PDLIM7, PEDS1, PEF1, PFAS, PFKL, PFKP, PGD, PGLS, PHF19, PHGDH, PHLDA3, PHRF1, PICK1, PIEZO1, PIGG, PIGO, PIGS, PIK3CD, PIP5K1C, PISD, PKM, PLAUR, PLCD3, PLD2, PLEC, PLEKHJ1, PLIN3, PLXNA1, PLXNB2, PML, PNKD, PNKP, PNPLA6, POLG, POLR2E, POLR2L, POLR3E, POLR3H, POLR3K, POMGNT1, POMT1, PPARD, PPDPF, PPIL2, PPM1F, PPP1CA, PPP1R11, PPP1R13B, PPP1R16A, PPP1R9B, PPP4C, PPRC1, PPY, PRDM16, PRDX5, PREB, PRICKLE3, PRKCSH, PRMT2IP, PRMT7, PRRC2A, PRSS22, PRSS8, PSD4, PSENEN, PSMB4, PSMB9, PTK2B, PTMS, PTPN18, PTPN6, PTPRF, PTTG1IP, PUS1, PWWP2B, PYCR1, PYGB, QPCTL, QSOX1, QTRT1, RAB11FIP4, RABAC1, RABEP2, RAD23A, RALY, RANBP1, RANGAP1, RAP1GAP, RARG, RBCK1, RBFA, RBM10, RBM14, RBM19, RBM38, RBPMS, RCC2, RCE1, RELB, REXO4, RFT1, RGS3, RHBDF1, RHBDF2, RHOB, RHOC, RHOD, RHOT2, RHOV, RIC8A, RMND5B, RNASEH2A, RNF114, RNF167, RNF215, RNF44, RNPEP, ROGDI, RPAP1, RPL28, RPP25L, RPS6KA1, RPS6KA2, RPS9, RPUSD3, RRAS, RRBP1, RRP12, RRP7A, RTKN, RUSC1, RUSF1, RUVBL2, S100A6, SACK1G, SAMD1, SAP30BP, SBF1, SCAMP3, SCAMP4, SCAP, SCRIB, SDC1, SDC3, SDSL, SEC13, SEMA4B, SENP3, SERF2, SERINC2, SERPINB9, SFN, SGSM3, SH3BGRL3, SH3BP2, SHKBP1, SHMT2, SIGIRR, SIGMAR1, SIPA1, SIRPA, SIRT2, SKI, SLC10A3, SLC12A7, SLC16A3, SLC1A5, SLC20A2, SLC22A23, SLC25A23, SLC25A39, SLC27A1, SLC27A4, SLC2A1, SLC35A2, SLC35A4, SLC35B2, SLC35C1, SLC35F6, SLC35H1, SLC38A7, SLC39A1, SLC43A1, SLC44A2, SLC45A4, SLC4A2, SLC52A2, SLC6A8, SLC75A1, SLC9A1, SMARCA4, SMARCAL1, SMO, SMTN, SMYD5, SNRNP35, SNX17, SOCS3, SOD3, SPAG7, SPATA20, SPHK2, SPINT1, SPNS2, SPSB1, SPTAN1, SQSTM1, SRC, ST14, ST6GALNAC4, STAT6, STEAP3, STK11IP, STX4, STX5, STXBP2, SUN2, SYAP1, SYNE4, TAF10, TAF6L, TAGLN2, TALDO1, TAP1, TAPBP, TARBP2, TBC1D16, TBC1D2, TBCD, TBL2, TBL3, TCF3, TCIRG1, TCOF1, TEAD3, TECPR1, TELO2, TESC, TEX261, TFDP1, TFE3, TFF1, TGM2, THOC6, TICAM1, TIMM13, TINAGL1, TKT, TLCD1, TLE1, TLN1, TM7SF2, TMC4, TMC6, TMCO4, TMED9, TMEM101, TMEM102, TMEM11, TMEM120A, TMEM120B, TMEM132A, TMEM134, TMEM141, TMEM147, TMEM150A, TMEM161A, TMEM177, TMEM214, TMEM219, TMEM248, TMEM51, TMEM63A, TMEM98, TMUB1, TNFAIP1, TNFAIP2, TNFRSF12A, TNFRSF1A, TNFRSF21, TNIP1, TNRC18, TOR2A, TOR4A, TP53I3, TPD52L1, TPGS2, TPI1, TPM1, TRABD, TRAF4, TRAF7, TRAP1, TRAPPC1, TRAPPC12, TRIM26, TRIM28, TRIM47, TRIP10, TRIP6, TRMT2A, TRPM4, TRPV6, TRUB2, TSKU, TSPAN14, TSPAN17, TSPO, TST, TSTD1, TTC22, TTC38, TTC39A, TTLL12, TTYH3, TUBA1B, TUBA4A, TUBB, TUBB2A, TUBB4B, TUBB6, TUBG1, TWF2, TXN2, TXNRD2, TYK2, TYRO3, U2AF2, UBA1, UBAC2, UBE2E2, UBL4A, UBQLN4, UBTF, UCKL1, UNC45A, UNC5CL, UNC93B1, UNKL, UQCC2, UQCRC1, USB1, VANGL1, VASP, VAV2, VPS16, VRK3, VTN, WBP1L, WDR1, WDR18, WDR4, WDR45, WHR1, WNK2, WRAP73, XYLT2, YIF1B, YIPF3, YPEL3, ZBED4, ZBTB18, ZBTB42, ZC3H18, ZC3H7B, ZDHHC12, ZDHHC3, ZFP36, ZFP64, ZFYVE21, ZHX2, ZMAT5, ZMIZ2, ZNF219, ZNF581, ZNF672, ZNF706, ZNF710, ZSWIM1, ZSWIM4, ZYX

Column: mmc10.xlsx-3_brown_Cluster_Genes-hgnc_symbol
Caption: Table S9. Down_Neg WGCNA Clusters Functional Annotation, related to Figure 4A
Genes (925): A4GALT, AAAS, AAMP, AARS2, ABCC3, ABCD1, ABCF1, ABHD4, ABTB1, ACAA1, ACADVL, ACOT7, ACOX3, ACP2, ACSF3, ACSS1, ACTB, ACTG1, ADCY9, ADGRE5, ADI1, ADM2, ADPRS, AEN, AGPAT2, AGPAT3, AGRN, AGTRAP, AIFM2, AIP, AKAP1, AKIP1, AKNA, AKR1A1, AKT2, ALDH16A1, ALDH2, ALDOA, ALG1, ALG3, ANAPC5, ANGPTL4, ANKRD9, ANKS6, ANXA11, AP1M1, AP1M2, AP2S1, AP5S1, APEX2, APLP2, APRT, ARAP1, ARFRP1, ARHGEF1, ARL2, ARPC1B, ASCC2, ASL, ATG4B, ATP11A, ATP13A1, ATP13A2, ATXN2L, ATXN7L3, AURKAIP1, AVPI1, B3GALT6, BABAM1, BAG1, BAG6, BAIAP2L1, BAK1, BCAT2, BCKDK, BCL3, BCL7A, BCL9L, BCS1L, BEND3, BID, BLOC1S1, BLOC1S4, BLVRB, BOK, BRAT1, BSPRY, C11orf24, C11orf96, C19orf12, C19orf25, C1orf210, CABLES2, CAD, CALM3, CAMKK2, CANT1, CAPG, CAPN1, CAPN15, CAPNS1, CARD10, CARM1, CARS2, CASZ1, CBR1, CC2D1A, CC2D1B, CCDC12, CCDC124, CCDC137, CCDC167, CCDC34, CCDC97, CCM2, CCS, CD151, CD40, CD74, CDC37, CDC42EP1, CDC42EP2, CDK11B, CDK16, CDK18, CDK2AP2, CDK4, CDK9, CDKN1A, CDR2L, CEBPB, CEP131, CFL1, CGN, CHCHD10, CHDH, CHERP, CHMP6, CHMP7, CHST12, CHST15, CHST3, CIB1, CISD3, CISH, CLCN2, CLDN4, CLDN7, CLEC16A, CLN6, CLPB, CLPP, CLPTM1L, CLTA, CLUH, CMTM7, CNN2, CNOT12, COA4, COASY, COL18A1, COMMD4, COPS6, COPS7A, COTL1, COX17, CPNE2, CPPED1, CPTP, CROCC, CSF1, CSK, CSRP1, CSTB, CTBP2, CTDNEP1, CTDSP1, CTNS, CTSD, CTSH, CTTN, CX3CL1, CXXC1, CXXC5, CYB561D2, CYBA, CYTH2, D2HGDH, DAB2IP, DAZAP1, DBN1, DBNDD1, DBNL, DDAH2, DDOST, DDRGK1, DDX27, DDX49, DDX56, DENND4B, DGAT1, DHCR7, DHODH, DHPS, DHRS3, DHX37, DLGAP4, DNAAF5, DNAJA3, DNAL4, DNM2, DOLK, DOT1L, DPP3, DPP9, DRG2, DTYMK, DUSP1, DUSP22, EBP, EDF1, EEF1D, EEF2, EEF2KMT, EEFSEC, EFHD2, EHD4, EHMT1, EHMT2, EIF3G, EIF4EBP1, EIF4G1, ELAVL1, ELF3, ELP5, EMC1, ENKD1, ENTPD6, ENTREP3, EPDR1, EPHA1, EPHA2, EPHB4, EPHX1, EPS15L1, EPS8L2, ERBB2, ERCC1, ERCC2, ERGIC1, ESRP2, ESRRA, ESYT1, EVA1A, EVC, EXOC3, EXOSC1, EXOSC4, EXOSC7, FA2H, FADS3, FAHD2A, FAM110A, FAM120A, FAM171A1, FAM20C, FARS2, FARSA, FASTK, FASTKD4, FBLIM1, FBP1, FBXL19, FBXO46, FGFR3, FGFR4, FLAD1, FLII, FLNA, FLOT1, FLOT2, FOXA3, FPGS, FRAT2, FTH1, FTL, FTSJ1, FZD1, FZD8, G6PD, GADD45B, GADD45GIP1, GALE, GALNT18, GALNT2, GAS2L1, GAS6, GDF15, GDPD5, GEMIN7, GFUS, GGA1, GGT1, GIPC1, GLRX2, GMPPB, GMPR, GPR108, GPRC5B, GPT2, GPX1, GRAMD1A, GRB7, GRHL2, GRK6, GRWD1, GSDMD, GSTP1, GSTZ1, GTF3C2, H6PD, HCFC1, HCFC1R1, HDAC7, HDDC3, HDHD3, HEBP1, HECTD3, HGH1, HIGD2A, HIP1R, HLA-B, HLA-F, HM13, HMOX2, HNF1B, HPCAL1, HSD17B10, HSD17B8, HSPBP1, HSPG2, HYAL2, IBA57, ID1, ID2, ID3, IDH2, IDUA, IER2, IER3, IER5, IFFO2, IFI35, IFITM2, IFITM3, IFRD2, IGF2BP2, IGFBP2, IGFBP7, IGSF3, IL10RB, IL15RA, IL32, ILDR1, IMPA2, INF2, INPP5A, INPP5K, IRF3, IRF5, IRS1, ISOC2, ISYNA1, ITGA3, ITGB4, ITGB5, JDP2, JMJD4, JUNB, JUP, KAT2A, KAZN, KCNK5, KCTD15, KIAA0930, KIF1C, KRT17, KRT19, KRT7, LAMA5, LAMB2, LAMB3, LARP6, LDLR, LGALS9, LIMK1, LITAF, LLGL1, LMAN2, LMF2, LMNB2, LONP1, LPAR2, LPCAT1, LRCH4, LRP10, LRP5, LRRC8A, LRRK1, LSM7, LSR, LY6E, LYPLA2, LZTR1, LZTS2, MAD1L1, MAEA, MAF1, MAN2B1, MARCKSL1, MARK2, MAST2, MAX, MBD3, MBTPS1, MCM2, MCM4, MCM5, MCM7, MCRS1, MED16, MEN1, MEPCE, MEX3D, MFSD12, MGAT1, MGAT4B, MGLL, MGMT, MIB2, MICALL1, MID1IP1, MIER2, MISP, MKNK1, MLPH, MMP15, MOB3A, MOGS, MON1A, MPDU1, MPG, MPLKIP, MROH1, MRPL18, MRPL2, MRPL28, MRPL37, MRPL54, MRPS11, MRPS18A, MRPS25, MRPS26, MRPS34, MSRB1, MST1R, MT1E, MT1F, MT1G, MT2A, MTCL1, MTMR14, MUC1, MVD, MVP, MYADM, MYBBP1A, MYDGF, MYH9, MYO18A, MYO1C, MYRF, NACC2, NADK, NARF, NBEAL2, NCK2, NDOR1, NDUFA10, NDUFB11, NDUFS8, NDUFV1, NECAB3, NEK6, NFKB2, NFKBIE, NFYC, NHERF1, NHSL3, NINJ1, NLRC5, NME1, NME4, NOB1, NOC2L, NOC4L, NOSIP, NPAS2, NPM3, NQO2, NR1H2, NR2C2AP, NR2F2, NR4A1, NSMCE1, NTMT1, NUBP1, NUDC, NUDT22, NUP62, NUPR1, NXN, OAF, OAZ1, OBSL1, OGDH, OGFR, OGG1, ORAI1, P2RX4, P4HB, PACS1, PACS2, PACSIN3, PARP12, PCBD1, PCBP1, PCK2, PDCD2L, PDE4A, PDGFA, PDIA4, PDIA5, PDLIM1, PDLIM7, PEDS1, PEF1, PFAS, PFKL, PFKP, PGD, PGLS, PHF19, PHGDH, PHLDA3, PHRF1, PICK1, PIEZO1, PIGG, PIGO, PIGS, PIK3CD, PIP5K1C, PISD, PKM, PLAUR, PLCD3, PLD2, PLEC, PLEKHJ1, PLIN3, PLXNA1, PLXNB2, PML, PNKD, PNKP, PNPLA6, POLG, POLR2E, POLR2L, POLR3E, POLR3H, POLR3K, POMGNT1, POMT1, PPARD, PPDPF, PPIL2, PPM1F, PPP1CA, PPP1R11, PPP1R13B, PPP1R16A, PPP1R9B, PPP4C, PPRC1, PPY, PRDM16, PRDX5, PREB, PRICKLE3, PRKCSH, PRMT2IP, PRMT7, PRRC2A, PRSS22, PRSS8, PSD4, PSENEN, PSMB4, PSMB9, PTK2B, PTMS, PTPN18, PTPN6, PTPRF, PTTG1IP, PUS1, PWWP2B, PYCR1, PYGB, QPCTL, QSOX1, QTRT1, RAB11FIP4, RABAC1, RABEP2, RAD23A, RALY, RANBP1, RANGAP1, RAP1GAP, RARG, RBCK1, RBFA, RBM10, RBM14, RBM19, RBM38, RBPMS, RCC2, RCE1, RELB, REXO4, RFT1, RGS3, RHBDF1, RHBDF2, RHOB, RHOC, RHOD, RHOT2, RHOV, RIC8A, RMND5B, RNASEH2A, RNF114, RNF167, RNF215, RNF44, RNPEP, ROGDI, RPAP1, RPL28, RPP25L, RPS6KA1, RPS6KA2, RPS9, RPUSD3, RRAS, RRBP1, RRP12, RRP7A, RTKN, RUSC1, RUSF1, RUVBL2, S100A6, SACK1G, SAMD1, SAP30BP, SBF1, SCAMP3, SCAMP4, SCAP, SCRIB, SDC1, SDC3, SDSL, SEC13, SEMA4B, SENP3, SERF2, SERINC2, SERPINB9, SFN, SGSM3, SH3BGRL3, SH3BP2, SHKBP1, SHMT2, SIGIRR, SIGMAR1, SIPA1, SIRPA, SIRT2, SKI, SLC10A3, SLC12A7, SLC16A3, SLC1A5, SLC20A2, SLC22A23, SLC25A23, SLC25A39, SLC27A1, SLC27A4, SLC2A1, SLC35A2, SLC35A4, SLC35B2, SLC35C1, SLC35F6, SLC35H1, SLC38A7, SLC39A1, SLC43A1, SLC44A2, SLC45A4, SLC4A2, SLC52A2, SLC6A8, SLC75A1, SLC9A1, SMARCA4, SMARCAL1, SMO, SMTN, SMYD5, SNRNP35, SNX17, SOCS3, SOD3, SPAG7, SPATA20, SPHK2, SPINT1, SPNS2, SPSB1, SPTAN1, SQSTM1, SRC, ST14, ST6GALNAC4, STAT6, STEAP3, STK11IP, STX4, STX5, STXBP2, SUN2, SYAP1, SYNE4, TAF10, TAF6L, TAGLN2, TALDO1, TAP1, TAPBP, TARBP2, TBC1D16, TBC1D2, TBCD, TBL2, TBL3, TCF3, TCIRG1, TCOF1, TEAD3, TECPR1, TELO2, TESC, TEX261, TFDP1, TFE3, TFF1, TGM2, THOC6, TICAM1, TIMM13, TINAGL1, TKT, TLCD1, TLE1, TLN1, TM7SF2, TMC4, TMC6, TMCO4, TMED9, TMEM101, TMEM102, TMEM11, TMEM120A, TMEM120B, TMEM132A, TMEM134, TMEM141, TMEM147, TMEM150A, TMEM161A, TMEM177, TMEM214, TMEM219, TMEM248, TMEM51, TMEM63A, TMEM98, TMUB1, TNFAIP1, TNFAIP2, TNFRSF12A, TNFRSF1A, TNFRSF21, TNIP1, TNRC18, TOR2A, TOR4A, TP53I3, TPD52L1, TPGS2, TPI1, TPM1, TRABD, TRAF4, TRAF7, TRAP1, TRAPPC1, TRAPPC12, TRIM26, TRIM28, TRIM47, TRIP10, TRIP6, TRMT2A, TRPM4, TRPV6, TRUB2, TSKU, TSPAN14, TSPAN17, TSPO, TST, TSTD1, TTC22, TTC38, TTC39A, TTLL12, TTYH3, TUBA1B, TUBA4A, TUBB, TUBB2A, TUBB4B, TUBB6, TUBG1, TWF2, TXN2, TXNRD2, TYK2, TYRO3, U2AF2, UBA1, UBAC2, UBE2E2, UBL4A, UBQLN4, UBTF, UCKL1, UNC45A, UNC5CL, UNC93B1, UNKL, UQCC2, UQCRC1, USB1, VANGL1, VASP, VAV2, VPS16, VRK3, VTN, WBP1L, WDR1, WDR18, WDR4, WDR45, WHR1, WNK2, WRAP73, XYLT2, YIF1B, YIPF3, YPEL3, ZBED4, ZBTB18, ZBTB42, ZC3H18, ZC3H7B, ZDHHC12, ZDHHC3, ZFP36, ZFP64, ZFYVE21, ZHX2, ZMAT5, ZMIZ2, ZNF219, ZNF581, ZNF672, ZNF706, ZNF710, ZSWIM1, ZSWIM4, ZYX

Column: mmc10.xlsx-22_darkgreen_Cluster_Genes-ensembl_gene_id; mmc10.xlsx-22_darkgreen_Cluster_Genes-hgnc_symbol
Caption: Table S9. Down_Neg WGCNA Clusters Functional Annotation, related to Figure 4A
Genes (62): ACTR5, AHCY, ARPC1A, AVEN, BTG2, CELA3B, CPA1, CPA2, CPA4, CPB1, CRLS1, CXCL12, DCTPP1, DUSP23, G0S2, GMDS, GNG5, GP2, GTF2E2, HMGN1, IL22RA1, IMP3, IMPDH2, ITPA, MAPKAP1, MIX23, MRPL16, MRPS6, NMI, NUTF2, PABPC4, PFN1, PLP2, POLE4, POLR1E, PPIA, PPIF, PPP1R14B, PSAT1, PSME1, PTMA, RAB32, RCC1, RPL10, RYK, SERPINB1, SERPINB6, SERPINI2, SFT2D1, SLC25A5, SLC61A1, SNX5, SPINK1, SRI, TIFA, TMEM179B, TMSB10, TNFAIP8, TSFM, UXS1, YARS2, YBX3

Column: mmc10.xlsx-20_royalblue_Cluster_Genes-ensembl_gene_id; mmc10.xlsx-20_royalblue_Cluster_Genes-hgnc_symbol
Caption: Table S9. Down_Neg WGCNA Clusters Functional Annotation, related to Figure 4A
Genes (75): ANAPC16, CALM2, COX6B1, DYNLT1, EEF1A1, EEF1B2, EIF3E, EIF3M, FUCA2, GGCT, GSKIP, IFT22, LYRM1, MRPL13, MYL6, NACA, NIF3L1, NPM1, NSA2, NUDT2, NUP37, OSTC, PDCD10, PFDN5, PPP2R3C, PSMA4, RABGGTB, RPL11, RPL14, RPL21, RPL22, RPL23, RPL24, RPL26, RPL27, RPL30, RPL31, RPL32, RPL34, RPL35A, RPL39, RPL4, RPL41, RPL6, RPL9, RPS11, RPS13, RPS14, RPS15A, RPS18, RPS23, RPS24, RPS25, RPS27A, RPS3, RPS3A, RPS4X, RPS6, RPS7, RPSA, RSL24D1, SNRPD2, SRP9, TATDN1, THOC5, TIMM9, TMEM183A, TPRKB, TPT1, TRIAP1, UBA52, UFC1, UQCRH, VPS29, ZDHHC4

Column: mmc10.xlsx-13_salmon_Cluster_Genes-ensembl_gene_id; mmc10.xlsx-13_salmon_Cluster_Genes-hgnc_symbol
Caption: Table S9. Down_Neg WGCNA Clusters Functional Annotation, related to Figure 4A
Genes (197): ABRACL, ABT1, ALG13, ARL6IP6, ARPC5, ASF1A, BOD1, C12orf75, C19orf53, C1QBP, C1orf52, CAPZA2, CCDC138, CD63, CHCHD1, CHCHD2, CLIC1, CLNS1A, CMC1, CMC2, CNIH1, COA6, COMMD1, COMMD7, COMMD8, COX5A, COX5B, COX6A1, COX7A2, COX7B, COX7C, CRADD, CYC1, CYP2R1, DCUN1D5, DNAAF2, DNAH14, DNAJC19, DTD2, EIF3H, EIF3K, EMC4, FAM32A, FAU, GPN3, GSTO1, GTF2A2, GTF3A, GTF3C6, HAUS1, HDDC2, HINT1, HSBP1, HSPBAP1, IAH1, IFT88, ITGB1BP1, JAGN1, KATNBL1, LACTB2, LAMTOR1, LCMT1, LGALS3, LSM10, LSM2, LSM4, LSM6, LYRM4, MALSU1, MAPKAPK3, MED19, MIEN1, MRPL10, MRPL14, MRPL20, MRPL32, MRPL33, MRPS12, MRPS15, MRPS17, MRPS21, MTX1, MTX2, NABP2, NAP1L1, NDUFA1, NDUFA12, NDUFA2, NDUFA6, NDUFB1, NDUFB10, NDUFB2, NDUFB4, NDUFB6, NDUFS3, NELFE, NHP2, NOP10, NOPCHAP1, NT5C3B, NXT1, OCIAD2, PDCD6, PDE6D, PFDN4, PHB2, PIGBOS1, PLGRKT, POLB, POLDIP2, POLR1D, POLR2H, POP4, POP7, PPA1, PPCS, PRDX4, PSMA1, PSMA2, PSMA7, PSMB3, PSMB6, PSMD9, PSMG1, PTRHD1, RAB4A, RBX1, RFC2, RLIG1, RNF181, RNF7, ROMO1, RPF1, RPL10A, RPL12, RPL13, RPL13A, RPL15, RPL19, RPL22L1, RPL27A, RPL36, RPL36AL, RPL37, RPL37A, RPL38, RPL8, RPLP0, RPLP1, RPS16, RPS19, RPS20, RPS26, RPS27, RPS29, RPS5, RPS8, RRP36, RWDD1, SCCPDH, SDHAF3, SDHB, SEC61G, SLIRP, SMDT1, SMIM20, SNAPIN, SNRPB, SNRPC, SNRPE, SNRPF, SNRPG, SNX3, SOD1, STOML2, TACO1, TBCA, TIAL1, TIMM10, TIMM8B, TMA7, TMEM14C, TMEM203, TMEM258, TOMM22, TUSC2, TYW3, UBL5, UQCR10, UQCR11, UQCRB, UQCRQ, URM1, UXT, YIPF1, ZFAND6, ZNHIT1

Column: mmc10.xlsx-14_cyan_Cluster_Genes-ensembl_gene_id; mmc10.xlsx-14_cyan_Cluster_Genes-hgnc_symbol
Caption: Table S9. Down_Neg WGCNA Clusters Functional Annotation, related to Figure 4A
Genes (166): ABHD3, ABHD5, ACTL6A, ADK, ADSL, AMD1, ARF4, ASNS, ATG4A, ATIC, BCCIP, BTBD10, CCT2, CCT3, CCT4, CCT5, CCT6A, CCT7, CCT8, CD55, CDR2, CEBPZ, CHCHD3, CHCHD4, CNOT10, COPS5, CPSF3, CREM, CYCS, DCAF13, DDX50, DENR, DIMT1, DLAT, DNAJB6, DNAJC21, DNAJC25, DPH3, EBNA1BP2, EEF1E1, EIF1AX, EIF2S2, EIF3I, EIF3J, EIF4A3, EIF5B, EMG1, EXO5, FAIM, FARSB, FASTKD2, FH, FKBP1A, FXN, GCLM, GDI2, GLRX3, GNL3, GOT2, GPN1, GSPT1, HSP90AA1, HSPD1, HUS1, IPO5, KHDRBS3, MAK16, MCMBP, ME2, MIOS, MRPL15, MRPL27, MRPL3, MRPL44, MRPL51, MRPL9, MRPS10, MRPS22, MRPS35, MTHFD2, NAA15, NANS, NCBP2, NDUFAF1, NDUFAF4, NIFK, NIPA2, NOL11, NOP58, NUDCD1, NUDT15, NUDT5, NUP35, NUP88, ODC1, ORMDL2, PAICS, PAPOLA, PBDC1, PDCD2, PDCL3, PDSS1, PFDN6, PNO1, PNPT1, PPIL1, PRPF38A, PSMA3, PSMA5, PSMD1, PSMD13, PSMD14, PTGES3, PTRH2, RAN, RBBP8, RHOA, RPF2, RPN1, RPP30, RRP15, RUVBL1, SAAL1, SEH1L, SERBP1, SERP1, SETMAR, SFR1, SMNDC1, SNRPD1, SRFBP1, SRP54, SRPRB, SRSF3, SSBP1, SSR3, ST7L, STARD7, SUPT3H, TAF13, TCP1, TEX10, TIMM17A, TIMM23, TINF2, TMEM216, TMX1, TPMT, TRA2A, TRA2B, TRMT10C, TTL, TXN, UAP1, UBA5, UBE2N, UTP14A, UTP18, UTP6, VDAC2, VTA1, WDR12, YWHAB, YWHAE, ZC3H15, ZMPSTE24

Column: mmc10.xlsx-23_darkturquoise_Cluster_Genes-ensembl_gene_id
Caption: Table S9. Down_Neg WGCNA Clusters Functional Annotation, related to Figure 4A
Genes (56): AK6, ARPC3, ATP6V0E1, BRK1, C14orf119, CKS1B, CKS2, CNIH4, DAD1, ECHDC1, ECI2, EIF4E2, GEMIN2, GEMIN6, HTATIP2, LAMTOR5, MAT2B, MEA1, METTL2B, MLX, MNAT1, MOSPD1, MRPL45, MRPS31, MTFR1, NEDD8, OSTF1, OXNAD1, PARK7, PCGF1, PDZD11, PEX13, PHB1, PLRG1, POLR1C, POLR2G, PRKAG1, PSMC6, RNFT1, SDHD, SKA2, SNRPD3, SNX6, SRSF7, SSR2, SUV39H2, TAF12, TAF9, THAP1, TIMM21, TIMM8A, TMA16, UBE2E1, VDAC3, VTI1B, ZCCHC9
